Paper: PMC9537175
Source: Rummagene, which extracts columns of genes from supplementary tables. Genes are given as human symbols even where the study used another organism, and not in the table's order.

Column: 41420_2022_1204_MOESM1_ESM.docx-0-E3
Caption: advances of studies focusing on the critical implication of K63-linked ubiquitination in cancer (Fig. **1**)  Supplementary Tables
Genes (33): BFAR, DZIP3, FBXL6, FBXO42, FBXW7, HECTD3, ITCH, KITLG, LMO7, NEDD4, RBX1, RNF138, RNF146, RNF181, RNF6, RNF8, RNFT1, SETDB1, SKP2, SOCS1, TRAF2, TRAF6, TRIM15, TRIM21, TRIM22, TRIM25, TRIM31, TRIM32, TRIM37, TRIM45, TRIM56, VHL, XIAP

Column: 41420_2022_1204_MOESM1_ESM.docx-0-DUB
Caption: advances of studies focusing on the critical implication of K63-linked ubiquitination in cancer (Fig. **1**)  Supplementary Tables
Genes (14): CYLD, OTUD1, OTUD7B, PSMD14, RNFT1, STAMBP, USP1, USP10, USP14, USP19, USP22, USP4, USP8, USP9X
